Source: Rummagene, which extracts columns of genes from supplementary tables. Genes are given as human symbols even where the study used another organism, and not in the table's order.

Genes (18): CREG1 MYCT1 YOD1 NSUN3 RWDD4 C9orf40 P2RY12 RAB6A YIPF6 LEPR CISD2 ARL4A CLIC2 CCRL2 MOSPD1 STOM SUCNR1 BNIP3L
Column: 12931_2024_2946_MOESM1_ESM.docx-0-Gene_name

Genes (40): MYBPH TRAF3 TUT4 SGSM2 PTPRB RBM5 HIVEP2 TSC1 ZC3H12B ELMO1 SFSWAP SFI1 ANKZF1 ARHGAP45 RBM14 KLF6 COL4A3 ASXL1 CTC1 CHD3 DGCR8 NSD3 ITSN2 BFSP2 TMEM63A PBXIP1 PLEC DOCK9 CELF1 FAM120A COL4A4 PRKN PLXNA1 STX16 ENTPD4 RASGRP2 DIDO1 PAN2 LUC7L RPL36AL
Column: 12931_2024_2946_MOESM1_ESM.docx-1-Gene_name

Genes (22): CRTAM SLC29A1 IL12RB1 PPIH GZMK PSPH LDHB AK5 RCOR3 IFNGR1 KRT83 NFATC2 FCRL3 GATA2 ORC3 NELL2 A2M TTK IFNG MUC12 PZP MPEG1
Column: 12931_2024_2946_MOESM1_ESM.docx-3-Gene

Genes (19): CFTR MST1R ANKRD6 TPBG SLC11A1 IRF8 MAP2K4 FAHD2A STAT1 IFNGR2 TIGIT IL2RB STK17A XCL2 IFNLR1 XCL1 SAMD3 ISG15 TARP
Column: 12931_2024_2946_MOESM1_ESM.docx-3-Gene_1

Paper: PMC11325611
